Gene lists read by software from the paper's tables and supplementary files (Rummagene). Names were converted to human gene symbols, whatever the organism studied; row order is not kept.

Genes (6): ARID1A CHD8 GRIN2A MLH1 MYCL NAB2
Column: fonc-14-1418547.nxml-Table_1-Gene

Paper: PMC11479878
